Paper: PMC5567306
Gene lists read by software from the paper's tables and supplementary files (Rummagene). Names were converted to human gene symbols, whatever the organism studied; row order is not kept.

Column: 41598_2017_Article_9097.nxml--Cytokine
Caption: Random-effects meta-analysis demonstrated that blood TNF-α (Hedges’ g = 0.655; 95% CI, 0.284 to **1**)  Summary of comparative outcomes for peripheral blood cytokine measurementsHedges g (95% CI)TNF-αMCP-1IL6IL8IL2IFN-rIL1-betaIL10IL4IL5IL17TNFR1ELAM-1VEGF
Genes (11): IL2, IL10, IL4, IL5, TNFRSF1A, CXCL8, IL17A, SELE, VEGFA, CCL2, IL6
